Paper: PMC10114490
Source: Rummagene, which extracts columns of genes from supplementary tables. Genes are given as human symbols even where the study used another organism, and not in the table's order.

Column: 13287_2023_3311_MOESM3_ESM.xlsx-Cluster_summary-Unnamed_1
Caption: were formed (I–IV). Cluster I, highly expressed in iHDF-T, is enriched in extracellular matrix (GO:00**3**)  Additional file 3. Supplementary Table S5
Genes (316): NPR1, ENAM, ELOVL7, MBNL2, SSTR2, SYP, FAM177A1, GRIK5, ZIC2, C16orf54, FAM9C, SNCAIP, IRAG2, LCA5L, SRL, SYTL2, APBB2, C1orf116, ANKFN1, PKD2L1, ITPR1, FUT3, SLC28A2, CACNA2D2, SMIM24, KCNH7, TP63, HSD11B2, LIPH, DHRS9, FIGNL2, FMO1, KIF26B, FBXL13, FAM47E, LINC02210-CRHR1, CCT6B, EBI3, KLF5, POU2AF1, ALOX15, SLC6A4, AKR1B15, HAVCR1, XPNPEP2, RARRES1, CRHR1, NHERF4, C1QTNF5, MYH6, MINDY1, CAPN8, C6orf141, ERRFI1, TMEM150A, SLC16A9, C12orf56, NLRC4, ENTREP1, GAL3ST1, HNF1A, ZMYND15, SLC6A18, SPINT1, CAPN6, TFEC, NEB, NEDD9, FOLR1, ARRDC4, DISP1, GDPD1, SLCO5A1, RAD9B, SPN, CRB1, LPAR5, TMEM233, RBFOX1, OSBPL10, CD96, ZNF670, DLK2, AKAP12, ANO2, LRRC19, BCO2, PRKN, SERPINE3, F2RL1, MUC13, CRACD, PHYHIPL, MED12L, NOXO1, ARX, MUC2, EFCAB7, BRINP1, MUC17, BCAN, CFAP65, FGF11, PEX11G, ARK2C, P4HA3, MYH14, TXNIP, ITLN1, SAXO4, SEL1L3, ARHGEF37, ZNF222, PHLDA2, MAB21L3, DNAH12, TEP1, ENTPD2, ZNF852, IL33R, LYPD6B, ENPP3, KCNH2, SERTM2, ERICH3, CPD, ASRGL1, MMD, AIF1L, CASS4, EFNA3, IGSF22, TMC5, CEACAM6, PTGFRN, IQSEC3, FSTL4, ANK3, TMCC3, MB, MYBPC3, ACHE, UTS2B, CCDC13, PEX5L, MEGF10, ONECUT1, SCML4, RIMKLA, USH1C, ABCC3, RAG1, SLC23A3, GMNC, IGSF11, SLC22A11, ITPKA, TTYH1, MGP, ASB9, MPP7, KCNJ16, TFPI2, ALPI, LRAT, SLIT1, SCN3A, GPM6A, ATP8A2, NIM1K, PCP4L1, CELF6, XIRP2, AQP11, LGMN, INAVA, AREG, LAG3, KCNRG, PDK3, TCN2, PRUNE1, MGAM, CLDN22, TMEM86A, RASSF6, SYPL1, KIAA1210, SLC14A2, MMP7, AGR2, ZNF334, ANO3, C12orf60, FXYD6-FXYD2, CELF4, NEFL, TMEM132E, TBXAS1, TPBGL, EPCAM, MYO7B, FAM86B2, ARHGAP15, BCL2L14, ZKSCAN7, AFP, CALHM6, PDGFA, ARSB, LGI4, PDGFRL, TNNC1, P3R3URF-PIK3R3, CUBN, KCND2, SOD3, OSMR, CCL28, B3GALT5, FER1L6, NOSTRIN, HILPDA, PARD6A, CDKN1C, CYP46A1, PTH1R, GRIA1, NOVA2, MYORG, EFCAB5, TM4SF18, PDE8B, ADGRG2, CPM, KIAA0825, TECTB, TRPM3, TG, PLOD2, TGFB2, CEACAM3, CCDC191, NT5DC1, DCX, ZNF124, THBS4, LGI1, PDZK1IP1, ATP1A2, SLC22A2, MYO1H, CARNS1, MGAT3, SLC5A1, MUC5AC, TUBD1, RASL10B, SLC2A5, BICDL1, TMC1, KCNK12, CELF3, ZNF582, NOS2, SIDT1, ANKRD55, STAMBP, CTAGE15, GPHA2, GAL, AK4, SLC3A1, CYP4X1, PPP1R42, TNN, RNF32, IGFBP7, S100A1, ARHGAP40, THAP9, CYSTM1, TTC39A, SLC12A5, ETV3L, VWA7, SLC13A2, LRP2, EFCAB6, BTK, KPNA5, SCD, NPBWR1, EREG, RND2, NOL4, FBXO39, CRACR2B, HRCT1, GARIN5A, LYRM1, FAM169A, BCO1, H3C6, GLRA2, TFCP2L1, IGSF1, CORIN, PACRG, DIRAS3, RUNX3, SLC14A1, GOLGA8H, CTAGE6, TRIM31, ANXA3

Column: 13287_2023_3311_MOESM3_ESM.xlsx-Cluster_summary-Unnamed_2
Caption: were formed (I–IV). Cluster I, highly expressed in iHDF-T, is enriched in extracellular matrix (GO:00**3**)  Additional file 3. Supplementary Table S5
Genes (728): BCL2A1, SHBG, MLXIPL, ELOVL2, NUGGC, PLG, ALDH6A1, HSPA6, AOC3, APOC1, DIO1, NFIB, UGT1A7, ZNF165, ALDH8A1, EFHD1, IL18, SLC17A3, OAS2, DDC, TM7SF2, CD86, WAS, SAA2, PRAP1, PIK3AP1, SCNN1A, RBP4, ARL5A, SERPINA5, ACSM5, ADGRD1, TMEM41A, SULT1C2, LCN12, TMEM139, FILIP1, RARB, PLEKHG1, NPC1L1, PLIN1, SFRP5, ADGRV1, BIN2, UGT1A4, RIPPLY1, FABP1, TRPM8, BPHL, VCAM1, MYH3, HP, CFAP57, CYP3A7, CEACAM1, TMIGD3, SHH, PLD1, IGSF23, HMGCS2, KCNN2, LOC102724197, SHMT1, LPIN2, IFNGR1, CREB5, ACTR3C, ST6GAL1, H2AC6, C3, CYP7B1, EFNA1, ALDH1A1, TSPAN3, A1CF, SLC15A1, SYT9, C4B, SERPINF2, GPX3, CYP4F2, RBPMS2, GGTLC1, PLA2G12B, DUSP1, TTC9, CFAP70, SERPINA2, MT-ND2, NPW, CDK18, CYP2A7, ELMO1, GCH1, USH2A, AZGP1, HAO2, SERPINA6, TFPI, HAAO, VAV3, PPM1E, FUOM, H2AC18, MT2A, G3BP2, MT-CYB, SLC19A3, TAT, SLC37A1, GPD1, SLC6A13, DTX4, FAM20A, PLXNB1, CYP4A11, GPLD1, DEPDC7, FOS, MSMO1, CPE, FMO3, MTTP, SERPING1, ABCG1, MOGAT3, TMT1B, ZNF385B, PER1, ALDOB, PPP1R1C, SNX10, GLYAT, RAPGEF4, MAOA, GARNL3, AQP7, PLGLB2, ACSM2A, GSTA5, UGT1A8, SMIM14, UGT1A6, LAD1, QPRT, AQP3, ETNK2, SLC6A12, FGL1, GOLT1A, GLYATL1, ADH6, NR1H4, ANKS4B, CGN, ABLIM1, LEPR, GGT1, CLRN3, CCL15, ATF3, IQGAP2, RHBG, P4HA1, PCDHA12, REPS2, ABCB1, RDH12, FAH, FGL2, STAT3, CCDC198, FLVCR1, SULF2, SLC5A9, DNALI1, HSD17B2, C4A, NOP9, C8G, GNAO1, SLC22A3, UGT1A9, CREB3L3, GIPC2, S100A14, LYRM9, MMP10, RAPGEF5, SLC27A2, GGTLC2, CEBPD, JAK3, SLC26A6, ABCC2, BKGD, KIF12, PTPRC, KYNU, ANGPTL1, ORM1, ENTPD5, PCDHA6, CFHR1, UGT1A1, KCNK1, ZDHHC9, CFHR2, FGG, AFM, FGA, CYP2A6, DHRS2, C9, AGMO, FOXA1, ACOX1, CES2, HES1, HSD17B11, EHHADH, HLF, ACADL, FBP1, PCDHA5, ESRP2, KCNE3, PTPRD, FOXA3, CLDN2, MGAT4A, HKDC1, ASPA, RGS14, MT-ND5, G0S2, ITIH2, H2AC19, APOA4, HNF4A, SYN2, HEY2, DPYS, GBA3, SULT1C4, APOM, RBM47, FCGRT, C2orf72, FYB1, ASGR2, ORM2, VSNL1, PNRC1, NAT8, SRGN, CHAD, LONRF3, SLC28A1, ABCG5, CTAGE9, IL18R1, GK, NPL, EGLN3, NAT2, FNDC5, IDH1, HAL, FMO5, LY75, ANGPTL4, HMGCS1, TCIM, CDNF, ADGRF5, HRG, BBOX1, NHERF1, CFH, FAM174B, PARD6B, AOX1, ETNPPL, GLTPD2, FGB, CMBL, SERPINA4, FKBP5, ZSCAN31, ITIH4, RDH16, WIPF3, PLA1A, SDC2, ACAD11, ADH1A, SLC13A5, SLCO2B1, CHST13, FGFR4, MUC3A, CYP2C18, SGK2, ADAMTSL3, PCK1, LLGL2, CYP4F3, CYP2J2, SCIMP, FRK, TNFSF13B, SPP2, IL7, ATP2B2, CXCL5, APOF, CMKLR1, GLS2, MARVELD3, LYZ, NRCAM, ICOSLG, CRP, SLC40A1, GSTA2, TEC, APOB, SLC22A10, PFKFB1, HABP2, GSTA3, CLTRN, GJB1, ALB, JUP, KCTD14, ZBED3, IL1R2, GGTLC3, NINJ1, HMGCR, F11R, DAO, CALML4, IRF6, KLC4, APOC2, PCDHA2, ALPL, NFE2L3, PCDHA13, VTN, PKLR, SKAP1, SLC7A9, NR6A1, RHOB, CAMSAP3, TGM2, UGT1A3, FCGR2C, CHI3L1, CES4A, ABCC6, IL2RG, KRT8, TMEM102, TDO2, HNF1B, CXADR, TM4SF4, TTR, FCAMR, UNC5CL, ETS2, CIMAP1B, SEMA4G, OCLN, BAAT, RARRES2, PCDHA3, SERPINA3, ACSL5, MYCL, TINAGL1, OVGP1, TPD52, KLHL6, EGR2, ASPDH, MCL1, NRAP, HAVCR2, TLCD4, UGT1A5, CYP2B6, KLB, ACKR2, C11orf52, TPRG1, MTHFS, GSTA1, RAB37, AKR1B10, CHDH, RANBP17, ATP6V1C1, HSD17B13, GABARAPL1, PDZK1, CCDC152, SLC45A3, APOH, FOLH1, SLC38A3, CYP2E1, SPX, ADH1C, RAMP1, PRXL2A, SLC23A1, PAQR9, SLC16A4, SAA1, HPGD, CYP27A1, DMRTA1, FXYD2, GDF15, LRG1, ESAM, CFI, KLF9, ELF3, CEACAM5, SELENBP1, FOXO1, ALDOC, SLITRK3, SUSD2, RASSF4, G6PC1, PIR, SLC22A7, MAOB, ADGRG6, FAAH, MT1F, VNN1, ASS1, CCL20, RNASE4, SAA2-SAA4, OIT3, CMTM8, GOLGA8M, CP, CPB2, RETSAT, ANG, TSKU, BCL2L11, SELENOP, KRT18, MT-ND3, ADH4, AGXT2, CSTA, PRODH, VSTM2L, HEPN1, KALRN, ANXA13, KIF21A, CHST9, BCHE, TNFRSF21, FGGY, NTRK2, ACE2, GYG2, TMEM82, KCNC3, MTUS1, IGFBP1, CYP2C19, TLR2, IGFBP2, ART4, CAT, SERPINA10, CRYL1, HMGN5, CYP2S1, SERPINF1, MT-ND4L, SULT1B1, ACSM2B, PIK3C2G, CCDC121, TJP3, ACSL1, C1orf226, IFI27, MLIP, HSD11B1, HEPACAM, SERPINC1, DNASE1L3, DCDC1, SAT1, F2, MCHR1, FZD5, SHANK2, PRKAB2, MMP25, FXYD1, BACH2, UGT2A3, ISG20, HAPLN4, RAB20, FUT6, RSAD2, PCDHA11, RNF128, IDO2, PCDHA1, PRSS22, PLAAT4, PROS1, PLGLB1, RGS1, TNFSF15, ISOC1, MT1E, REEP6, IPCEF1, CLDN1, FLT1, ABHD14A-ACY1, CHN2, A2M, APOE, AGT, NUDT13, PAH, GATM, SPARCL1, TRIB1, PPP1R1A, IL32, MOB3B, UGT1A10, HPD, NNMT, CYP8B1, BNIP3, CALCRL, C6, SLC39A5, TNFSF10, FHIT, OR2I1, CPVL, PDE11A, HPR, MYOM1, CYP3A7-CYP3A51P, SAXO2, SAA4, SLC30A10, PCDHA10, GPR37L1, CHMP4C, PIPOX, UNC79, VAMP8, AMACR, FAM162A, C1RL, ATP1B1, CX3CL1, SLC22A1, PAIP2B, GRM8, PKHD1, TSC22D3, GCHFR, MT-ND4, TMT1A, GC, ALDH2, DHTKD1, PCDHA9, GRK3, SLC2A2, PCDHA7, MRO, PLEKHA7, RDH10, IRF5, CLDN7, VEGFA, PALM3, C1QTNF3, LBP, IP6K3, ASGR1, TOX3, PCDHAC1, CYP4F12, DHCR7, TMEM92, DDIT4, MT-ND1, CD1D, CD24, ACAA1, AHSG, TIMD4, CXCL9, TRIM15, CYP3A4, C1QL3, CNDP1, UGT3A1, SEC14L2, CNTNAP2, ADAP2, PCDHAC2, APOA1, DNAJC22, ERBB3, ALDH1A2, UBD, AQP9, RGN, MASP2, AIG1, KNG1, STOM, ABHD2, HACD2, PMEL, GJB2, TM4SF1, HGD, UPB1, CYP2C9, RPS6KL1, CYP4A22, MT1X, VNN2, MYO5C, TTC22, ACMSD, TPD52L1, BHLHE40, PYGL, NSUN7, NIPAL1, CCL14, C8A, PLAC8, MAT1A, CCL16, GYS2, PDLIM3, NCKAP1L, CCDC144A, UPP2, ECH1, AKR1D1, PDE10A, CFB, SMLR1, IL13RA1, PRODH2, GLRX, CES3, TMEM150C, PCDHA8, PREPL, RGS2, CIDEB, LPAR6, FLRT3, LEAP2, RAP1GAP, EXPH5, KCND3, MAL2, CPN1, CCDC146, SERPINA1, EGR1, MT-ND6, IYD, EFNA2, DPY19L3, CECR2, PIWIL2, CYP4F11, CYP2A13, RTN4R, SYNE4, ESRRG, SLC46A3, MIA2, ACY1, BHMT, SLC17A4, GGT5, PTPN3, ARHGAP28, SLC16A10, CFHR5, CNBD2, CDC50B, TM4SF5, SLC5A12, RIPK4, DNAJC12, SOD2, TMEM37

Column: 13287_2023_3311_MOESM3_ESM.xlsx-Cluster_summary-Unnamed_3
Caption: were formed (I–IV). Cluster I, highly expressed in iHDF-T, is enriched in extracellular matrix (GO:00**3**)  Additional file 3. Supplementary Table S5
Genes (269): CD4, PTAFR, KIAA0040, TMEM45B, DTX1, CRIP3, JCHAIN, MAP3K21, INHBC, FRAT1, ZNF467, CCDC180, ARHGAP25, HOOK1, IL1B, PHYHD1, ADM2, FTCD, FLT4, PRSS8, SOWAHB, GPRC5C, NFAM1, F7, PILRA, MTUS2, HCLS1, CHRD, PKP2, GATA4, NRARP, FCER1G, SPNS2, FOXA2, RDH13, FAM221A, CSF3R, MPPED1, AMBP, SYT17, LAIR1, CYP2D6, SLC7A2, IGFALS, FREM2, EXOC3L4, PGBD5, LOC102724652, FXYD6, HLA-DRA, GASK1A, CD3E, ELMO3, SHC2, SOX7, NRG4, CERS4, MAP4K1, PLCB2, ERICH5, IGSF6, SORCS2, CDH5, CRYAA, THPO, BCL6B, CD37, RASAL3, SLCO1B3-SLCO1B7, CYP39A1, SDS, UGT2A1, ITGA9, GBP7, TMEM176B, STOX2, MT1HL1, CCL5, LYVE1, TSPAN18, KANK4, CEBPA, EBF4, FCGR3A, SYN1, TPPP, ADAMTS17, RINL, MRC1, C4BPB, GPRIN3, SLC17A2, GIMAP8, FGD2, ARHGAP9, LMO2, CLDN3, ENTPD8, ASPG, SHE, PDE3B, MAGIX, PLA2G2A, BTBD16, SLC6A16, MUC6, TMC6, ABCG8, GRTP1, MARVELD2, ABCA9, GBP5, CDHR5, PIK3R5, CD163, RPS4Y1, LILRB1, CTXND1, CNTNAP3B, ST14, FETUB, LGALS4, SERPINA11, LCN2, RNF43, NR1I2, ZNF704, FGR, UROC1, ANO1, MT1H, CD93, USP43, HGFAC, PTPN6, SCARF1, AGXT, CUX2, ANKRD24, GCGR, IGF1, PROC, PLXDC2, CD84, TNNI1, CHRDL2, HJV, ITIH3, IGSF9, SIGLEC1, ABCB11, ARHGEF15, CCND2, CR1, RAB17, PARVG, SLCO1B3, CYP1A2, TYROBP, CNKSR1, SLC29A2, HK3, CLDN14, AGMAT, PGLYRP2, LAPTM5, SACK1H, FPR3, ADA2, CFP, TTC6, TNFSF14, PCDH12, POU6F2, ARAP2, UNC13D, IL6, MERTK, TTPA, ADRA1A, GRB14, CYP4F22, HAO1, SAMD5, VAV1, TRIM55, HNF4G, DSC2, ABI3, PTPRE, LGALS9C, RRAD, SALL4, GRB7, MS4A4A, CD209, INS-IGF2, LDHD, CYBB, SEMA6B, ARHGAP30, PIGR, SPI1, HLA-DMB, PDE9A, NEURL3, TFR2, FAM110C, LRRC3, RRAGD, SFN, OLFM2, AVPR1A, SLC17A1, CCDC88C, TENT5C, OTC, NCF2, F5, CYP26A1, PZP, LCP2, CYP2C8, HHEX, RBP1, FBXO2, NLGN4Y, TDRP, MAFB, LILRB5, LRATD2, F12, WDR72, L3MBTL4, NCF1, ENPP7, SLA2, HAMP, CYTH4, INHBE, RASIP1, TMPRSS2, ICA1, TMEM176A, DENND1C, CPN2, PLIN5, KRT80, ANO5, GIMAP5, KDM5D, SERPIND1, TRABD2B, PLEKHG6, ITGAM, ARMH1, IL2RB, ITGAX, GBP4, SMO, GNMT, GUCY1A1, CLDN5, IL10RA, PEG3, UGT2B17, IL1RN, ANKRD18A, KBTBD11

Column: 13287_2023_3311_MOESM2_ESM.xlsx-Table_S1-Table_S1_Primers_used_in_this_study
Caption: liver total RNA (ThermoFisher) from three donors. Primer sequences are shown in Additional file **2**  Additional file 2. Supplementary Tables S1–S4
Genes (16): TAT, PHKA2, SERPINA1, CYP3A4, HMBS, HGD, HPD, PYGL, CYP2B6, GLS2, GYS2, CDKN1A, GLUL, ALB, CYP2E1, CDKN2A

Column: 13287_2023_3311_MOESM2_ESM.xlsx-Table_S2-Unnamed_1
Caption: liver total RNA (ThermoFisher) from three donors. Primer sequences are shown in Additional file **2**  Additional file 2. Supplementary Tables S1–S4
Genes (99): SAMD9, RAB2A, TFPI2, MSR1, NGEF, CLIC2, GOLGA4, TENM1, KTN1, LCE1F, SMCP, ZNF219, BCHE, ZNF185, THBS1, FAM133A, PAPPA, LCE3A, GPBP1, ZNF766, STC1, USO1, ESF1, TNNT1, LCE1C, RSAD2, UQCRB, SFRP1, NRG2, PIM2, SLCO4A1, RAB38, CHST9, EMC2, KPRP, IL32, CDCP1, MINDY2, F2RL2, CPS1, P4HA1, CYP1B1, LCE3D, DPT, ZNF804A, NDUFA5, FOXG1, PCDH10, IL7R, NSRP1, PTGFR, CKB, FNDC10, SLC2A8, SIGIRR, MMP1, CCN5, GALNT5, COL3A1, HNRNPH3, PAGE5, MOK, IFI27, TMEM158, SLC7A11, CLMB, TXNRD1, PRSS3, BRMS1L, PLCXD3, IFIT1, RPL22L1, LMAN1, C11orf96, IGFBP3, CCPG1, TGM2, IGDCC3, CTNND2, SYT7, JUP, HNMT, MPHOSPH10, CCNP, SCUBE3, PDHB, COL6A6, PDE1A, RALGPS2, GREM2, PRR9, IFI6, CORO2B, LCE1E, SULF1, CD33, VPS26A, TVP23B, RAB1A

Column: 13287_2023_3311_MOESM2_ESM.xlsx-Table_S3-Table_S3_Gene_sets_used_for_heatmaps_in_Figure_3
Caption: liver total RNA (ThermoFisher) from three donors. Primer sequences are shown in Additional file **2**  Additional file 2. Supplementary Tables S1–S4
Genes (31): ADH4, APOA1, ABAT, APOC1, ALDH1A1, ALDH1L1, ALB, ALDOB, ACSL1, ACSM5, ABCA1, AFM, ADH6, ACSM2A, ADH1A, ABHD14A, ACADSB, ALDH8A1, AHSG, AKR1D1, A1CF, ADH1B, APOB, ALDH6A1, ANG, AGT, ALDH2, ADI1, AOX1, ALDH4A1, APOA2

Column: 13287_2023_3311_MOESM2_ESM.xlsx-Table_S3-Unnamed_1
Caption: liver total RNA (ThermoFisher) from three donors. Primer sequences are shown in Additional file **2**  Additional file 2. Supplementary Tables S1–S4
Genes (31): APOM, C5, CMBL, APOE, ASS1, CFB, C8A, C3, ASGR1, BHMT2, BAAT, CAT, C9, APOH, CLU, CFI, CES2, AZGP1, APOC4, AQP9, CFH, C6, BNIP3, BKGD, APOF, CFHR1, CDO1, C2, APOC3, ASGR2, C1R

Column: 13287_2023_3311_MOESM2_ESM.xlsx-Table_S3-Unnamed_2
Caption: liver total RNA (ThermoFisher) from three donors. Primer sequences are shown in Additional file **2**  Additional file 2. Supplementary Tables S1–S4
Genes (31): CYP8B1, CRP, EPHX1, FGA, EHHADH, ECHDC2, DHTKD1, CYP3A4, CYP4F3, CYP2E1, CYP3A5, CYP2C9, FMO3, CPB2, FGB, F2, CRYL1, DECR1, ERRFI1, CYP27A1, FAH, CP, FGL1, CYB5A, FGG, CYP4A11, FBP1, CYP2B6, FABP1, DPYS, CYP4F2

Column: 13287_2023_3311_MOESM2_ESM.xlsx-Table_S3-Unnamed_3
Caption: liver total RNA (ThermoFisher) from three donors. Primer sequences are shown in Additional file **2**  Additional file 2. Supplementary Tables S1–S4
Genes (31): HSD11B1, GLYAT, GBA3, GSTA2, HAO1, FMO5, HPX, HPD, HP, GHR, HMGCS2, HAAO, HLF, GATM, GLUD1, GJB1, HPGD, GAMT, HSD17B13, HAL, HRG, GC, G6PC1, GLYATL1, GYS2, HGD, HPR, GSTA1, GRHPR, GPT2, HAO2

Column: 13287_2023_3311_MOESM2_ESM.xlsx-Table_S3-Unnamed_4
Caption: liver total RNA (ThermoFisher) from three donors. Primer sequences are shown in Additional file **2**  Additional file 2. Supplementary Tables S1–S4
Genes (31): OAT, PCK1, NNMT, IGFBP1, IGFBP2, KNG1, MT1X, MTTP, ORM1, ITIH2, MSMO1, LEAP2, MT1F, MAT1A, LBP, MTHFS, LIPC, PCBD1, MT2A, MST1, MAOB, IGF2, HSD17B6, ORM2, TMT1A, LDHA, LRG1, PBLD, ITIH1, IDH1, MLXIPL

Column: 13287_2023_3311_MOESM2_ESM.xlsx-Table_S3-Unnamed_5
Caption: liver total RNA (ThermoFisher) from three donors. Primer sequences are shown in Additional file **2**  Additional file 2. Supplementary Tables S1–S4
Genes (31): RGN, PSAT1, PRAP1, QPRT, REEP6, PIPOX, SCD, SAA2, RARRES2, SERPINA1, SAA1, PPP1R1A, SDC4, RDH16, PCK2, PEBP1, PLG, SERPINA11, PRDX6, SDC2, RBP4, RIDA, RHOB, SERPINA3, RBP5, PRG4, PPARGC1A, SELENBP1, SAA4, PTGR1, RCL1

Column: 13287_2023_3311_MOESM2_ESM.xlsx-Table_S3-Unnamed_6
Caption: liver total RNA (ThermoFisher) from three donors. Primer sequences are shown in Additional file **2**  Additional file 2. Supplementary Tables S1–S4
Genes (26): UGP2, SHMT1, TF, TLCD4, TDO2, SLC27A2, TAT, SERPING1, SLC22A1, SLC39A14, SERPINA6, SLC38A4, SMIM14, SLC13A5, SERPINC1, UGT2B7, SERPINF2, SPP2, TTR, VNN1, SERPINF1, TST, TMBIM6, SLC2A2, VTN, ZFAND5

Column: 13287_2023_3311_MOESM2_ESM.xlsx-Table_S3-Unnamed_7
Caption: liver total RNA (ThermoFisher) from three donors. Primer sequences are shown in Additional file **2**  Additional file 2. Supplementary Tables S1–S4
Genes (30): FAH, CYP2D6, CYP2C19, NR1I3, CYP2B6, CYP3A7, AHR, ABCG2, NR1H4, ALB, CYP7A1, ABCB11, CYP2C9, CPS1, CYP1A2, CYP7B1, HNF1B, CYP1A1, HNF1A, FOXA1, CYP3A4, NR3C1, GLUL, CYP2C8, KRT18, AFP, FOXA2, ASGR1, HNF4A, CTNNB1

Column: 13287_2023_3311_MOESM2_ESM.xlsx-Table_S3-Unnamed_8
Caption: liver total RNA (ThermoFisher) from three donors. Primer sequences are shown in Additional file **2**  Additional file 2. Supplementary Tables S1–S4
Genes (21): OTC, PAH, NR1H3, UGT1A1, ABCC2, NR1I2, KRT7, UGT2B10, MET, ABCC3, UGT1A6, ABCB4, SERPINA1, ABCB1, NR1H2, UGT1A9, UGT2B7, SLC10A1, KRT8, UGT2B17, ABCC4

Column: 13287_2023_3311_MOESM2_ESM.xlsx-Table_S3-Unnamed_9
Caption: liver total RNA (ThermoFisher) from three donors. Primer sequences are shown in Additional file **2**  Additional file 2. Supplementary Tables S1–S4
Genes (31): PRELP, FNDC1, DCN, COL4A5, CPZ, EN1, COL1A2, PDGFRA, LUM, ARAP3, MALL, AXIN2, CD44, CALHM5, CDH2, BCR, BGN, EBF3, MMP2, CTNND2, COL4A1, HOXC6, COL1A1, MMP3, HOXD10, FOXC2, COL4A2, IL1R1, DKK1, A4GALT, CCDC80

Column: 13287_2023_3311_MOESM2_ESM.xlsx-Table_S3-Unnamed_10
Caption: liver total RNA (ThermoFisher) from three donors. Primer sequences are shown in Additional file **2**  Additional file 2. Supplementary Tables S1–S4
Genes (14): TRPV2, WNT5A, VIM, THY1, TWIST1, TOR4A, PRKG1, VCAN, SNAI1, PROCR, SNCG, PTX3, PRKCZ, SNAI2

Column: 13287_2023_3311_MOESM2_ESM.xlsx-Table_S4-Unnamed_1
Caption: liver total RNA (ThermoFisher) from three donors. Primer sequences are shown in Additional file **2**  Additional file 2. Supplementary Tables S1–S4
Genes (328): NID1, CPVL, TCN2, CPXM2, PRR16, CNTNAP1, EEF1AKMT3, HTRA1, FMOD, IL1R2, GLIS2, FAM184A, CALHM2, CFHR1, KCNQ3, DLG1, EHD2, KRT8, IGFBP5, FBLN1, PCDHGB3, SLC38A4, CA9, FAM47E, VLDLR, ANGPTL2, TAF13, GLYATL1B, SAA2, ALOX15B, RASSF2, GPNMB, PCDHGA1, CNRIP1, LRRN4CL, CFD, CCT6A, C1R, PDZK1, LOX, HLA-DPA1, SERPING1, AHSG, COL3A1, SMOC1, CTCFL, MFAP2, NDRG1, SCUBE3, SAA2-SAA4, COL4A4, SNED1, LY75, SLC26A3, PTX3, PCDHGC4, PCDHGB6, AOC3, FBLN2, CXCL12, SIDT1, LRP2, GYG2, PCDHB14, SNAI2, AEBP1, DPT, NRN1, PCDHGB4, CSF1, SAA1, MUC1, BIN2, THBS2, SPINT2, SSC5D, BCHE, FMN2, PLAUR, PCDHGA8, SGCE, PNMA2, TNFSF15, TSC22D3, CD33, CGN, GC, DUSP10, SYT3, MX1, ACVRL1, HILPDA, CCN4, ABI3BP, ALDOC, CD248, ELANE, CRABP2, TMEM107, IGFBP3, ADGRG2, NFATC4, APOC3, APOB, EFEMP2, SLC6A18, IFITM2, CHDH, PRELP, KCNK2, SERPINA5, CERCAM, AKR1D1, DMGDH, IFI6, ACE2, ACSM5, PCDHGA11, PTGIS, PCDHGB2, FXYD5, BHLHE41, FILIP1, CHI3L1, SLC6A20, TRIM6, PCDHB13, TMEM45A, CYP4B1, CLDN11, ITGA5, PCDHB16, RORC, MMP2, C1RL, TM4SF4, SLC30A8, ZNF675, ANTXR1, PCDHGB5, SLC6A6, ORM1, PCDHGA7, ITIH4, PCDHGA6, LTBP2, MARVELD3, RELN, NR1I3, C3orf85, PCDH10, ALDH1A2, MEIS3, GBA3, FSCN1, NRSN2, EMILIN1, DGAT2, SAA4, LIPH, CA12, EFNA3, KIRREL1, RASEF, SLC38A5, PARD3, ADAP2, KRT18, CCN5, PCDHGC5, LOXL2, SRPK3, STC1, GAPDH, MMP19, TMEM100, APOD, SLC38A3, NFIX, IL17RB, PCDHGA2, GDF5, PRTN3, GREM1, KCNE4, THY1, TIMP4, JAM2, OR51E1, ATP2B4, A2M, CRCT1, CAV1, USH1C, RAB3IP, SHC4, LGALS1, PLXND1, SRPX, PCDHGA5, UGT3A1, ECM1, CTSK, OLFML3, PCDHGB7, ARHGAP40, COL6A3, PIP, PFKFB2, HOXD10, PCDHGA4, ITGB6, BICDL1, PPM1E, SMIM31, PCDHGA10, DCN, PCOLCE2, C1orf115, CRP, EVL, PCDHGC3, DPYSL2, STXBP2, MRC2, FKBP10, PCOLCE, HSPB6, LY75-CD302, ID2, RNASE4, IL17RE, MXI1, TMEM91, CHST2, TSHZ3, ABLIM3, PCP4L1, ADGRA2, STX3, PTPRU, COL1A2, CXADR, CDKN1C, GSTM1, PCDHGA9, RIPK4, NID2, PTGS1, VSIG10L2, GAS6, CDON, HCFC1R1, FAM234B, ALDH1L2, TNC, MT3, CARMIL1, BCL2L14, HMGA2, INHBB, PPP1R3C, ZNF804A, PTGS2, SLC5A11, HP, ADAMTS2, PCDHGB1, CD177, SYDE1, ETV3, ENO2, ADSS1, EMP3, BRINP2, GPAT3, PDGFRB, PLIN2, SERPINE1, COL1A1, GAL, SPAG4, BTK, IFI27, ITSN2, DNAH12, DUSP7, MGAT4A, MEIOB, MRGPRF, PCDHGA3, ABCB1, PCDHB8, CES3, CDH13, TGFBI, ORM2, SERPINA4, TENM1, KLK13, TP53I11, STING1, MUC17, FN1, SMIM3, GALNT15, TWIST2, RDH12, GSTM2, ALDH1A1, C6, COL5A1, DSP, ITGA6, TC2N, HKDC1, SIRPB1, ETNK2, C3, TNIP3, TXNIP, MFAP4, HOXD11, FAXC, DIO2, PCDHGA12, GPR146, MCHR1
